Paper: PMC12417829
Gene lists read by software from the paper's tables and supplementary files (Rummagene). Names were converted to human gene symbols, whatever the organism studied; row order is not kept.

Column: noaf035_suppl_supplementary_materials.docx-5-Gene
Genes (15): APC, ASCL1, ATF4, B2M, DDIT3, DLL1, GAPDH, HES1, HMOX1, LEF1, MAP1LC3A, NOTCH1, OLIG2, PINK1, SQSTM1
